Paper: PMC8045932
Source: Rummagene, which extracts columns of genes from supplementary tables. Genes are given as human symbols even where the study used another organism, and not in the table's order.

Column: ACEL-20-e13331-s002.xlsx-C16orf72_BioID_August2020-CRAPo-Gene
Caption: and other substrates (Giles & Grill, 2020; Gong et al., 2020; Figure 2d, Table **S2**)  Table S2  Click here for additional data file
Genes (298): ABHD14B ABRAXAS2 ACAT1 ACIN1 ACOT7 ADAR ADNP ADSL AHSA1 AIMP2 AKAP8 AKAP8L ALDH4A1 ANKRD17 AQR ARGLU1 ARHGEF2 ASCC3 ATP5F1A ATP5F1B ATP5F1C ATP5MG AUTS2 BCAS2 BCR BIRC2 BIRC6 BMS1 BPTF BTK BUD13 CBR1 CCDC12 CCNT1 CD2AP CDC40 CDC5L CDK11A CDK13 CDK2 CDK6 CDKN2AIP CEP170 CEP350 CHAMP1 CHCHD3 CHD4 CHD7 CHEK1 CLASP2 CNOT1 COPG1 CORO7 CPSF1 CRNKL1 CRYBG1 CSNK2A2 CSNK2B CTBP1 CTPS1 CTR9 CUX1 CWC15 CWC22 CYFIP1 DDX20 DDX23 DDX24 DDX54 DHCR7 DIDO1 DNMBP DUT DVL2 EBF1 EDC3 EEFSEC EIF2B1 EIF2S3B EIF3D EIF4G2 ERBIN ERCC5 ESS2 EXOSC10 FAM111B FARSA FARSB FBRSL1 FDXR FERMT3 FH FLII FLOT2 FUBP1 G6PD GALK1 GATAD2A GATAD2B GCDH GFPT1 GIGYF2 GLS GMPPA GMPS GNB1 GOLGB1 GPATCH1 GPATCH4 GRWD1 GSPT1 GTPBP4 H2BC12L HADHB HAX1 HBS1L HCFC1 HDLBP HELLS HELZ HLTF HSPB1 HUWE1 IDH2 IDH3B IFI16 ILKAP IMMT INCENP IPO5 KDM3B KNL1 LARP1 LBR LMAN1 LONP1 LYPLA2 MAGED1 MAP2K2 MAT2A MCM3AP MDN1 MGA MKI67 MLH1 MRE11 MRI1 MRPS2 MT1G MTA1 MTA2 MTHFD1L MTPAP MYCBP2 MYO18A NAA15 NAT10 NCOR2 NEK9 NNT NOC2L NOM1 NSUN2 NUMA1 NUP153 NUP160 NUP214 NUP50 NUP54 NUP85 NUP93 NUP98 OBI1 OGT OPA1 PAK2 PATL1 PCK2 PDCD11 PDCD6IP PDHB PES1 PFAS PFKL PFKM PFKP PHF3 PICALM PKN3 PLIN3 PLRG1 PNN POLA1 POM121 PRPF3 PRPF4 PRPF40A PRRC2C PTBP3 PTPN6 PUM1 PUM2 PYGB RAB5C RACK1 RAE1 RALY RB1 RBM15 RBM22 RBM25 RCSD1 RERE RFC1 RFC5 RING1 RNF213 RPF2 RPL32 RPL36A RPL37 RRBP1 SAFB2 SAP18 SART3 SATB2 SBNO1 SEC16A SEC24C SEC61A1 SERPINH1 SF3B6 SFXN1 SLC25A11 SMARCA4 SMARCA5 SMARCD2 SMARCE1 SMC2 SMC3 SMC6 SMCHD1 SNW1 SON SPCS2 SPCS3 SPEN SRP68 SRRM1 SUCLA2 SUCLG1 SUGP2 SUPT16H SURF6 SYK SYMPK SYNRG TALDO1 TCF12 TECR TKT TLK2 TLN1 TNRC6A TNRC6B TOP2A TOP2B TRA2A TRIP12 TSFM TTLL12 UBA2 UBAP2 UBE2N UPF1 UQCRC1 UQCRC2 USP7 VAV1 VDAC2 VPS13C VPS16 WDHD1 WDR18 WDR43 WRNIP1 XAB2 XIAP YARS1 YLPM1 YTHDF1 YTHDF2 ZC3H18 ZC3HAV1 ZNF281 ZNF318 ZNF609 ZNF638
